Paper: PMC12208333
Source: Rummagene, which extracts columns of genes from supplementary tables. Genes are given as human symbols even where the study used another organism, and not in the table's order.

Column: mmc1.pdf-4-Gene; mmc2.pdf-30-Gene
Genes (30): AP3D1, CCDC60, CEP128, DNMT1, DOT1L, DUSP16, EDAR, FADS1, FAM107A, HIBCH, KIR2DL1, LEPR, LNX2, MSR1, NTAQ1, OR1N2, OTUD7A, PAQR5, PLEKHJ1, PRSS53, RAB3IL1, SETD1A, SLC24A2, TLR10, TNFSF15, VPS53, XPO5, ZNF250, ZNF404, ZNF45

Column: mmc1.pdf-7-Marker; mmc2.pdf-33-Marker
Genes (7): CD163, CD4, CD68, CD8A, CLDN1, FOXP3, FUT4
